Paper: PMC6491384
Gene lists read by software from the paper's tables and supplementary files (Rummagene). Names were converted to human gene symbols, whatever the organism studied; row order is not kept.

Column: mmc6.xlsx-Table_S6-gene_symbol; mmc7.xlsx-Sheet1-Unnamed_8; mmc7.xlsx-Sheet1-Unnamed_15; mmc7.xlsx-Sheet1-Unnamed_22; mmc7.xlsx-Sheet1-Unnamed_29; and 19 more
Caption: confidence score yielded an interaction matrix of 515 genes with 683 drugs (Fig. 3C; **Table S6**)  Table S6Drug-Gene matrix with confidence scores
Genes (513): PIP5K1B, TXNRD2, SDHD, AOX1, PTPRJ, MGAT4B, PBK, OGT, GFUS, MAN1A1, FER, EZH1, PLCD1, PGM1, SLC37A4, RPL36A, UCK2, SLC44A4, NSF, ALDH6A1, GCNT2, FGFR1, PYCR1, HSD11B1, ACLY, ATP1A2, B3GAT3, SLC43A1, ENTPD5, PTEN, DHCR24, EZH2, BCO1, POLH, CSGALNACT1, PAICS, ALDH1A2, PLCB1, REV3L, CHPF, FAXDC2, PTPN18, GSTM5, B3GAT1, SLC37A1, MTHFD2L, MACROD1, PLCH2, AK5, EPHB3, FUT3, DOT1L, MTHFD2, SH3BP1, PDE7B, DGKG, HLCS, SLC27A3, GAL3ST4, ACAA2, SMYD3, SGSH, PTP4A3, PGAP1, ATP11B, AMT, SLC25A22, GPX2, DECR1, GALNT3, ATP6AP1, SLC28A3, PFKP, PXDN, INPP5B, AGPS, DHPS, ST6GALNAC4, COPG1, HSD17B4, SLC4A4, B3GNT3, MIA3, DDX39B, ATP1B2, PDE3A, DUSP3, LPCAT4, SLC25A12, PTGDS, HMGCS1, HPD, ASS1, CHST3, BDH1, CHI3L1, EPHB1, UAP1, SLC16A4, EPHA2, TK1, ST3GAL5, SLC13A2, DERA, CRAT, SLC16A5, AK1, FMO5, ATP6V0B, CA14, ATP10D, NSUN5, MAOA, ADCY3, ST3GAL1, CERS4, NAT9, HEPH, ATP8A1, MTM1, ALDH1A3, HHAT, B4GALNT1, RECQL, PDE4A, SH3GLB1, ABHD6, MGLL, AQP5, MATK, ALG6, DUSP5, LIPE, SLC7A11, CRYZ, SLC25A4, IDS, AGL, COX5A, RBP4, PRPS2, NME2, POLD2, NPR1, AQP9, PGLS, FADS2, SMPD2, GPX7, PDE3B, RHCG, PTPN21, TUT7, GSTM1, MCCC2, SLC27A5, NTRK2, SLC25A10, ALDH1B1, SMPD3, ACOX2, SLC12A7, ATP6V0E2, ATP6V0A4, ALOX15, NANS, PLCE1, CHST11, DUOX1, ALDH3B1, ENGASE, HMBS, CTSB, CBS, MCAT, OAT, MTMR8, FMO2, POLR1C, ROR2, ALDH3A1, GSTZ1, PDE1C, SUCLA2, TPO, SLC20A2, GLCE, PMM1, HAAO, FBP1, SLC2A5, MTHFR, CDO1, PGAM1, ACSL6, FGFR2, ERBB3, SLC9A1, DECR2, SLC19A1, MOGS, SLC6A11, SAT1, DUSP2, AXL, PLA2G7, CANT1, ABCD2, DDO, BCAT2, PTGS1, ALDH3A2, AGPAT3, PGM5, CDC14B, HACD1, B4GALT3, ACP6, ISYNA1, P4HA2, ACY1, CDC25A, NME3, PYGL, EPM2A, PTP4A2, AOC1, NAA10, MGST3, SCD5, EXT1, SLC7A1, PIPOX, NTAN1, SLC27A2, PADI3, DDX39A, MAN2B1, ROR1, EYA4, TRPM2, CBR4, NUDT9, SLC26A6, CROT, VARS1, P4HA1, ENTPD6, NTRK3, GCNT1, AQP3, ASNS, PCCB, CDKN3, NTRK1, XPO6, CYP27A1, NNT, AGMAT, IDI1, CYP4F3, EEF2, SLC26A1, SSH3, CPNE7, DNM3, SLC6A6, NDUFV2, DPYSL3, FUT2, CYP3A7, PDE9A, ME1, DPM2, NOS1, AMACR, DEGS1, SLC16A3, SMOX, PTPRN2, PAFAH1B3, DDR2, ST8SIA1, POLB, CYP4F8, CD38, BCHE, KDR, PFKFB3, ALAD, SDS, INPP1, DGKQ, NPR2, SLC38A1, LRTOMT, SLC5A3, FES, HAS2, TTK, MAT2B, GATM, MST1R, LYPLA1, NAA60, ACSL4, A4GALT, ALDH2, PLCL1, ACACB, L1CAM, GPX3, ZDHHC11, ST6GALNAC2, SLC29A2, PTPN14, SLC12A5, STARD8, CMPK1, GSTM3, MIF, PIK3R1, EPHA3, CERS1, GSTM4, FABP3, LIPG, JAK2, FASN, PTGES, DYRK1B, LPCAT1, MET, ACSS3, BDH2, MCCC1, GALNT6, EGFR, RRM2, ATP1B1, NOP2, ENO2, NAV2, AOC3, PIK3C2G, SLC16A8, NDUFS6, IDUA, CERK, PDE5A, SPTLC3, SLC25A6, SLC2A9, MYBBP1A, IMPDH2, SRM, AKR1B1, MBOAT2, MPC2, ECI2, JAK1, PTGS2, PON3, PSAT1, PDE2A, PLA2G4A, HS3ST3A1, SHMT2, ABCC3, B4GALT5, CDS2, NME1, INPP5D, GUCY2C, UST, CYP51A1, MSMO1, TM7SF2, DUSP4, ATP5MC2, PPP1R3C, GSTM2, PLPPR2, SLC14A1, GPD1L, PLCL2, SLC26A3, MDH2, EPHA7, PORCN, BHMT2, ADH1B, PLPP3, CYP2J2, GFPT2, ETNK2, CA12, TARBP1, CYBRD1, APRT, GCNT3, ADCY6, SLC16A7, PMM2, CYP4B1, SFXN3, ALDOC, IMPDH1, PDE4D, ATP8A2, CA2, CHST2, ERBB4, COLGALT2, DSE, GAA, PTGIS, CYP11A1, PTS, PIP5K1C, GALNT7, SLCO3A1, SLC25A17, OPLAH, FAAH, SLC13A3, ASPA, ATP6V1G1, DHTKD1, ADPGK, SLC1A3, ACSM1, EYA1, NT5E, B4GALT6, ABCC4, SLC25A37, ABCG1, SLC16A2, ATP11A, IDH3A, TKFC, GLT8D2, CDC25C, FADS1, HK2, CHD9, ADH5, AQP2, CYP3A5, PLA2G3, NUP210, PAOX, SMYD2, FOLR1, DPYS, ADCY9, CHST15, MGAT4A, PTPRU, KIT, CES1, TXN, SLC15A2, CA4, GUSB, GCNT4, AMDHD2, SLCO2A1, B3GALNT1, CAT, AKR1A1, GUCY1A1, GMDS, AQP1, PEAK1, SULT2A1, QTGAL, PNMT, FN3K, XYLB, TUT1, SLC12A4, POLR2H, CSK, TNK2, PTPN11, DUOX2, INPP5F, LPIN1, PLD1, GSTP1, GGCT, ACP3, LDHB, TMLHE, SLC34A2, PPAT, PLXNB3, TMT1A, ACSF2, GLUL, ENTPD3, DPYSL2, ITPA, POLD4, SLC2A4, DGKD, MPST, SMS, ECE2, DPYD, NIT2

Column: mmc7.xlsx-Sheet1-Total_of_Drug-Gene_Interactions_CS_0_5
Caption: (GSTs, EC 2.5.1.18) are represented by GSTM3, GSTM4, GSTZ1 and MGST3 in drug targets (**Table S7**)  Table S7Twenty-three repurposed drugs with reversal expression pattern of the disease and their interacting gene partners
Genes (197): GSTZ1, P4HA1, NANS, SMOX, DHCR24, CTSB, ABHD6, MGAT4B, ENTPD5, LPIN1, POLR2H, PTP4A3, MDH2, TNK2, DPYSL2, ST6GALNAC4, NT5E, MTHFD2L, SLC19A1, HMGCS1, IMPDH1, CSK, SLC16A3, PAOX, TM7SF2, DGKD, AK1, UCK2, TUT7, DPM2, GSTM3, CERK, DDX39A, CANT1, INPP5F, CDS2, FGFR1, GSTM4, PIK3R1, B3GAT3, AMACR, GLCE, NDUFS6, DUSP3, ALDH3B1, TXN, CYP51A1, ATP6V0E2, GFUS, IDH3A, NME3, NUP210, SLC27A5, PIP5K1C, NTAN1, ATP10D, SLC12A7, ALDH1B1, MTHFD2, TARBP1, MGST3, MIF, MAN2B1, NSUN5, RECQL, ENGASE, SLC25A4, LYPLA1, PRPS2, MSMO1, SH3GLB1, PGAP1, RRM2, SAT1, GALNT6, ZDHHC11, GALNT3, ATP11B, SLC7A11, POLR1C, ADCY3, ALDH6A1, NDUFV2, TKFC, DHTKD1, MAN1A1, INPP5B, BDH2, SLC16A7, NAV2, UAP1, ALDOC, MCAT, CRYZ, ACLY, CMPK1, PTPRU, ATP1B1, MOGS, MPST, FGFR2, MBOAT2, ENTPD6, ST6GALNAC2, NIT2, ALDH1A3, NME2, SHMT2, NOP2, MTM1, JAK1, MCCC2, B4GALT5, OGT, ATP6V0B, SLC26A6, JAK2, FASN, EXT1, B4GALT3, TUT1, ACSL4, ADCY9, MAT2B, GLUL, CDC14B, SLC9A1, VARS1, ATP6AP1, SLC5A3, NAT9, LPCAT4, GALNT7, GPD1L, CHST2, PCCB, REV3L, MGAT4A, SPTLC3, SLC25A37, SLC7A1, ST3GAL1, SMYD2, PGLS, TMT1A, HSD17B4, POLD2, IMPDH2, SLC20A2, BDH1, SLC27A2, CAT, DDX39B, DUSP5, SLC25A12, PFKFB3, MIA3, DHPS, P4HA2, SRM, ADPGK, ACAA2, ASNS, IDI1, SLC37A4, IDS, PLCE1, FOLR1, LPCAT1, PFKP, COPG1, EZH1, DUSP4, ME1, CDC25A, SCD5, HMBS, POLD4, CA12, ADH5, ACY1, ENO2, EZH2, GMDS, DSE, HK2, POLH, DEGS1, NNT, XPO6, ITPA, ALG6, INPP1, ACP6, SLC27A3, SMYD3, SLC29A2

Column: mmc7.xlsx-Sheet1-Unnamed_9; mmc7.xlsx-Sheet1-Unnamed_16; mmc7.xlsx-Sheet1-Unnamed_23; mmc7.xlsx-Sheet1-Unnamed_30; mmc7.xlsx-Sheet1-Unnamed_37; and 18 more
Genes (515): NSF, PTGES, TARBP1, TMT1A, MOGS, IDI1, TNK2, ACACB, PTEN, BCHE, CYP27A1, PIP5K1C, CHD9, HACD1, PLCE1, REV3L, ATP6V0A4, IDUA, CHST11, MGAT4A, SLC26A3, ENTPD5, DUSP5, MATK, SGSH, ATP1B1, ABHD6, GCNT4, PLCH2, CA4, PCCB, PTGS1, CDC14B, PSAT1, B4GALNT1, COLGALT2, ACP3, AOC1, SMOX, JAK1, MTHFR, QARS1, EPHA7, HHAT, PLCL1, COX5A, DPYSL2, ST8SIA1, LIPG, PRPS2, CAT, EPHB1, ALDH3A2, NANS, SLC29A2, BHMT2, MAN2B1, CTSB, SPTLC3, INPP1, SLC25A12, CDS2, SLC2A5, GAA, FMO2, AGPS, AMDHD2, TXN, B3GNT3, SMPD3, ADPGK, GLCE, OAT, NAV2, CA14, PLCL2, ZDHHC11, GARS1, JAK2, AQP1, CRYZ, SLC26A6, PEAK1, ATP10D, ABCD2, SLC26A1, TMLHE, PTGDS, DYRK1B, PMM1, CERS4, ATP8A1, XYLB, GALNT3, PTPRU, MDH2, PLCB1, NNT, MCAT, ASPA, EPHB3, SLC27A5, PIK3C2G, AXL, ALOX15, ACSM1, ABCC4, AKR1A1, ST3GAL1, DPM2, PXDN, KDR, POLR2H, DEGS1, PTPN14, FGFR1, DDX39A, GCNT3, PDE9A, EYA1, SLC12A4, AQP2, MAOA, ALDH6A1, LPIN1, HAS2, PDE4A, ACLY, PTPRN2, SLC4A4, EZH2, SCD5, B3GALNT1, CERS1, SFXN3, PBK, ACY1, DECR2, GSTP1, DOT1L, GSTM3, PDE1C, FES, AQP3, TXNRD2, PLXNB3, ALDH1A2, ADH5, NDUFS6, NME1, FOLR1, GUCY2C, ALDH2, NSUN5, SLC12A5, SLC37A4, PLA2G7, EPM2A, CYP4F3, DNM3, DUOX1, ENGASE, OGT, GAL3ST4, CYP3A5, GSTM5, FUT3, CHST2, ATP5MC2, SLC34A2, ST6GALNAC2, CD38, EEF2, DDX39B, HMBS, SDHD, IDS, DHCR24, ATP8A2, ATP6V0B, PAICS, MTHFD2L, PMM2, RECQL, BDH2, NTRK2, XPO6, MSMO1, SHMT2, NAT9, DSE, MIA3, ST6GALNAC4, ISYNA1, ASS1, DHTKD1, NAA60, ADH1B, DUOX2, ACSF2, ALDH3A1, SLC16A7, NPR1, PIK3R1, AQP9, CBR4, CANT1, MIF, SLC13A2, PDE5A, FADS1, SLC7A1, MACROD1, ABCC3, PTPN11, DGKD, SLC15A2, SLC12A7, DPYSL3, PNMT, AOC3, CYP51A1, PGAM1, GALNT7, NOP2, CYP4B1, MAN1A1, GCNT1, RPL36A, LYPLA1, PYGL, SLC25A17, IMPDH2, KIT, SLCO3A1, SH3GLB1, GUSB, GFUS, POLH, ACAA2, PIPOX, SLC25A22, CSGALNACT1, NME2, QTGAL, MPC2, ATP11B, B4GALT5, SLC25A37, NME3, PGM1, SLC25A10, ATP6AP1, PDE4D, MCCC1, AK5, ERBB3, SLC16A8, CDC25A, SLC16A3, GSTM1, CYP2J2, PON3, DUSP3, INPP5D, SLC27A2, SLCO2A1, SMYD2, LPCAT4, P4HA1, GFPT2, NTAN1, LPCAT1, TM7SF2, BDH1, ALG6, AGL, LDHB, HK2, SLC20A2, NOS1, ITPA, UST, EPHA2, ECE2, SLC44A4, POLB, ERBB4, GALNT6, ME1, NUDT9, DGKG, P4HA2, GSTZ1, TRPM2, FABP3, TUT1, B4GALT3, MGST3, GSTM2, SLC13A3, MYBBP1A, PLPPR2, SUCLA2, NT5E, CYP3A7, STARD8, ATP6V0E2, CDKN3, OPLAH, ACP6, SLC2A9, DHPS, HEPH, ACSL4, EPHA3, MST1R, INPP5F, CYP11A1, GPX2, DECR1, AK1, PGAP1, FGFR2, HSD11B1, SDS, GPX7, SLC25A4, GPD1L, CA2, ADCY6, RHCG, DDO, PTGS2, SLC6A11, MET, AMT, NUP210, SMS, AGPAT3, MPST, CHST3, SLC38A1, FER, PDE3B, GLT8D2, GUCY1A1, COPG1, DPYD, FBP1, HSD17B4, SSH3, CYBRD1, BCAT2, ECI2, ASNS, TPO, ACOX2, POLR1C, GMDS, CES1, SLC1A3, CBS, RBP4, ADCY3, FUT2, PLA2G4A, INPP5B, MTHFD2, SAT1, FAAH, APRT, ALDOC, CPNE7, PTP4A2, SH3BP1, PTP4A3, IMPDH1, GGCT, PGLS, DGKQ, MTM1, PLPP3, SMYD3, HPD, TK1, PIP5K1B, FASN, PAFAH1B3, NAA10, TKFC, PFKFB3, HAAO, SLC25A6, GPX3, DERA, AMACR, GLUL, RRM2, UAP1, AKR1B1, MGAT4B, ROR2, SLC43A1, FADS2, CMPK1, CDC25C, GATM, SLC7A11, ST3GAL5, NDUFV2, VARS1, ENTPD6, HS3ST3A1, SULT2A1, SLC9A1, ALDH1B1, ATP1A2, FN3K, NTRK3, PTPRJ, ALAD, PTPN18, SLC16A2, SLC14A1, LRRC51, ETNK2, CHST15, CA12, ROR1, ACSS3, PYCR1, POLD4, SLC28A3, NTRK1, ACSL6, DDR2, ENO2, SLC6A6, MGLL, SLC16A5, SRM, ENTPD3, CHI3L1, MBOAT2, CSK, FAXDC2, CRAT, SMPD2, B3GAT1, PDE2A, PTPN21, PPAT, DPYS, PORCN, CYP4F8, CHPF, PADI3, GCNT2, PPP1R3C, TTK, ABCG1, ADCY9, EZH1, SLC5A3, MCCC2, PDE3A, PLA2G3, EXT1, ATP6V1G1, CDO1, AGMAT, PAOX, PDE7B, CERK, PTS, EYA4, FMO5, LIPE, PLCD1, HMGCS1, NPR2, AQP5, ATP11A, ALDH1A3, SLC37A1, B4GALT6, AOX1, IDH3A, SLC27A3, HLCS, PGM5, CROT, GSTM4, A4GALT, SLC2A4, NIT2, PFKP, MTMR8, TUT7, PTGIS, ALDH3B1, POLD2, SLC19A1, BCO1, ATP1B2, DUSP4, EGFR, MAT2B, L1CAM, DUSP2, UCK2, PLD1, B3GAT3, SLC16A4

Column: mmc4.xlsx-Table_S4-id
Caption: glutathione, β-alanine, purine metabolism, arginine-proline metabolism, mucin type O-glycan biosynthesis and drug metabolism-cytochrome P450 (**Table S4**)  Table S4Metabolic gene signatures and their enriched pathways
Genes (641): PTS, ATP6AP1, AK5, PLCE1, EPHB1, SLC29A2, AQP9, CYP2S1, CERK, ATP1A2, PTPN14, GLT8D2, MAOA, AQP1, CDKN3, BCO1, CHST6, FES, B4GALT6, SMPD2, GALNT3, NUDT9, SMOX, KATNAL1, SLC16A5, PGAM1, CHIT1, SLC40A1, PCCB, MATK, SLC6A11, ALG6, CYP27A1, SLC12A7, BDH2, EZH1, PLPP7, GCNT1, ALDH1L2, MYBBP1A, SLC13A2, CHPF, FGFR2, DPYSL3, POLB, MGAT4B, TUT7, SLC27A4, PFKP, ACP3, ACLY, AGPAT3, GGCT, SLC43A1, PNMT, ATP5MC2, ATP8A1, SLC27A3, ACAA2, VARS2, GALNT13, ABCG1, B3GAT3, HACD1, FUT2, CYP2J2, RBP1, B3GNT5, NAV2, GMDS, ATP6V0D2, GPD1L, APRT, CHDH, NTAN1, PMM2, LCLAT1, NME1, SLC37A4, MGAT4A, SLC15A2, ACP6, EYA1, NOP2, BCHE, STARD8, A4GALT, SLC16A7, HEPH, GNB2, PLPP3, ADPGK, ALDH1A2, NSUN7, RPL36A, MTHFD2, MET, GPX7, NOX1, AFMID, SMS, DOT1L, ENTPD6, ALDH1B1, HSD17B4, CDC14B, STARD4, SAT1, MIOX, PDE9A, CDO1, INPP5F, TKFC, HSD11B1, ACSF2, MPST, PMM1, MCCC1, PAOX, MOGS, SLC34A2, MAT2B, NTRK1, PFKFB3, PTP4A3, SLC6A6, SLC7A11, ABCC3, RECQL, NTRK2, GALNT15, ASS1, ADH5, SLC20A2, HEXD, SLC7A1, B3GAT1, CHD9, DGKQ, GATM, DUSP5, ATP6V0E2, SDS, GALNT6, PDE3B, INPP5B, CYP3A7, NME3, LRRC51, SLC35B2, NOX4, MSMO1, ENGASE, CERS3, CMPK1, GLYCTK, DPYSL2, LIPE, CYP4F3, CHST15, ECE2, ZDHHC23, HMGCLL1, RRM2, MST1R, KIT, ATP11C, PTP4A2, GALNT7, SULT2A1, FGFR1, B3GALT6, DHCR24, POLR1C, HS3ST3A1, CDS2, B3GNT3, EPHA10, UGT3A1, ARSJ, PLCL1, GNG2, PIK3R1, ALDH3A2, CDC25C, CHST2, B4GALNT1, B3GALNT1, FN3K, SHMT2, TPO, GFUS, NDUFS6, HAS2, PIK3C2G, HAAO, NANS, B4GALT3, DHPS, POLD2, GALM, PPAT, OAT, GCNT2, ATP10D, PLA2G7, PLD1, UCK2, SLC16A4, NUP210, FAXDC2, XYLB, ATP6V1G3, TK1, FOLR1, ETNK2, DPYS, PPP1R3C, SLC25A29, ERBB3, ZDHHC15, PRMT6, CYP4B1, PDE4A, B3GNT9, ATP1B1, SLC25A10, COX5A, ACSS3, EYA4, PPP1R3B, GLUL, SRMS, ALOX15, KCNQ1, PDE7B, ADCY3, PNPLA7, SLC26A6, IMPDH2, ENO2, EZH2, NDUFV2, GAA, PLD6, PGAP1, SFXN3, JAK1, SGPP2, HLCS, GGT6, INPP5D, AOX1, SLC13A3, INMT, AOC3, DUSP15, DUOX2, SLC1A3, MTM1, CYP11A1, TXNRD2, GPT2, ST6GALNAC2, MGST3, GUCY2C, ACSL6, ROR2, GUCY1A1, MBOAT2, PTGDS, CSK, NPR2, PLXNB3, QARS1, DPYD, ALDH3B1, SSH3, NUDT10, AGPS, NTRK3, DUSP3, ZDHHC2, MOV10, TMLHE, ST8SIA1, TTK, TWNK, BDH1, PIP5K1B, UAP1, ATP8A2, VARS1, EEF2, CROT, CERS4, SLC27A5, CRAT, SLC44A4, PTPRJ, OGT, L1CAM, PTPN11, HPD, GARS1, ACOX2, SLC2A4, ATP11B, INPP1, CDC25A, RBP4, REV3L, PLA2G3, FBP1, LYPLA1, SLC4A4, HS3ST4, MACROD1, RHCG, PRDX4, CBR4, PDE4D, STARD9, GLYATL1, IMPDH1, FER, MCCC2, SLC39A3, CERS1, LPCAT1, TNK2, FABP3, PTPRN2, AMACR, IDS, ADCY5, SLC39A2, CD38, LIPG, AXL, POLR3E, EPHA3, DDX39A, GPX3, SLC25A6, SRM, IDH3A, GNPNAT1, DYRK1B, ENTPD5, SGSH, PRPS2, UST, CA14, PLCD3, AQP5, PIPOX, SLC25A27, CSKMT, PTGES, LPCAT4, PPM1L, SLC26A1, SLCO3A1, DGKD, ABHD6, GLCE, HS3ST5, FADS2, AKR1B1, DERA, QTGAL, GPCPD1, PGM5, LPIN1, PLCD4, CYBRD1, MDH2, AKR1A1, GSTM4, DECR2, HOGA1, PTGS1, SDSL, PXDN, TRPM2, NT5E, SLC16A2, KCNQ4, COPG1, SLC25A12, KMT5C, SLC25A17, CYP3A5, NSF, CRYZ, ECI2, PTEN, ALDH6A1, SLC2A5, AMT, GUSB, ITPA, NAT9, DDO, SLC18A2, AQP3, FADS1, ALDH3A1, SLC38A5, IP6K3, FAAH, PSAT1, CPNE7, HMBS, SLC25A37, HAGHL, SMYD3, SLC5A3, ASPA, EPHA7, NDUFB10, FMO2, CYP4F8, KCNJ3, ISYNA1, POLD4, ZDHHC11, DUOX1, PTPRU, PYCR3, CES5A, DUSP4, MAN1A1, CSGALNACT1, ATP1B2, P4HA1, CAT, CHI3L1, MPC2, CPT1B, PLPPR2, PCYT1B, MTMR8, SH3BP1, CHST3, PLCH2, CTSB, FMO5, SLC51B, CANT1, UGT2B7, POFUT3, PDE5A, MOV10L1, DGKG, FUT3, NSUN5, PTGS2, CBS, SLCO2A1, AOC1, B3GNT6, AK1, SPTLC3, ZDHHC9, GCNT3, B4GALT5, PLCD1, ACSM1, PIP5K1C, NME2, PAICS, CLCNKB, ALDH1A3, ROR1, CA4, AGMAT, DUSP19, MIF, ATP6V1G1, AGL, SLC27A2, NAGS, EPHB3, POLH, PYCR1, DECR1, ST3GAL5, MCAT, GSTP1, GPX8, IDUA, ADCY9, EPHA8, ATP6V0B, ACP4, EGFR, DGKH, SLC25A4, PXYLP1, ENTPD3, SLC2A9, SH3GLB1, SMPD3, HHAT, SLC16A8, SLC16A3, ATP6V0A4, SLC14A1, TMT1A, DNM3, ACSS1, ALAD, TARBP1, PNCK, BCAT2, SMYD2, GPX2, PLA2G4A, PRODH, B4GALNT4, DPM2, P4HA2, PEAK1, NNT, PTPN21, EPHA2, ST3GAL1, BHMT2, ERBB4, NAA60, POLR2H, LDHB, PTGIS, GSTM1, PLCL2, OPLAH, ACY1, GALNT5, SLC25A22, CES1, HMGCS1, CA2, GAL3ST4, SLC37A1, MIA3, HACD4, MAN2B1, PAFAH1B3, DUSP2, PYGL, TXN, GSTM5, SCD5, LPCAT2, MGLL, IDI1, TUT1, MFSD2A, ACER1, ADH1B, ST6GALNAC4, SLC26A3, DDX39B, ALDH2, GALNT18, NPR1, ATG9B, ACSL4, PLCB1, JAK2, PDE3A, CA12, CHST11, NIT2, ELOVL7, GSTM2, XPO6, ALDOC, EXT1, DEGS1, PGLS, CYP51A1, DSE, DHTKD1, DDR2, GCNT4, EPM2A, AMDHD2, ABCC4, SLC28A3, COLGALT2, ACO1, TM7SF2, PADI3, ABCD2, ADA2, PLIN4, SLC19A1, GFPT2, HSD3B7, SLC12A5, CERCAM, SLC12A4, QPRT, GSTZ1, AADAT, SLC16A12, MTHFR, SUCLA2, ATP11A, ME1, FASN, PDE1C, GSTM3, ADCY6, POLN, HK2, NAA10, PBK, ACACB, KDR, MTHFD2L, PON3, GNAL, SLC38A1, B3GNT8, SLC9A1, MGAT5B, ABHD12, B3GALT2, AQP2, SDHD, PDE2A, PGM1, ASNS, NOS1, PTPN18, PORCN, CHST9

Column: mmc4.xlsx-Table_S4-SYMBOL
Genes (636): SGSH, B3GALNT1, PLPP7, MFSD2A, ZDHHC9, DSE, PTGDS, AQP9, AMT, MTHFD2L, OGT, BHMT2, DUSP3, SDS, CERS4, KCNQ4, PTS, SLC6A11, MTMR8, AMDHD2, ATP1B2, MIA3, SLC2A9, HACD4, PDE3A, SLC29A2, KCNQ1, ZDHHC11, NPR2, AQP5, DPYSL2, SLCO2A1, XYLB, TK1, CERCAM, KDR, P4HA1, MCCC1, PYCR1, PNMT, REV3L, BCO1, CA12, NUDT9, IDI1, INPP5D, NAA60, CDC25A, SDSL, ATP6V0D2, NSUN5, SLC15A2, VARS2, DOT1L, SLC28A3, PXDN, CHI3L1, ISYNA1, NDUFB10, PLA2G3, GSTM1, PCCB, CRAT, ELOVL7, MET, ITPA, PTGS1, DGKD, PIK3R1, SLC16A8, SLC26A6, GGCT, NT5E, PLPP3, CROT, SLC27A5, GALNT5, PDE9A, CYP51A1, PIPOX, CA4, SLC7A1, SLC38A1, DERA, PGM5, GAA, DDX39B, GCNT1, CPT1B, CRYZ, RBP4, PTGIS, SPTLC3, SLC27A4, DNM3, FGFR2, PMM2, SMYD3, NUP210, PTP4A2, B3GAT1, MTHFR, TARBP1, TRPM2, NOS1, CERK, PORCN, GPX7, UST, CA2, CERS3, CYP11A1, ST3GAL1, DUOX1, DECR1, NTRK1, GALNT13, EPHA10, MGAT5B, NME1, CANT1, GSTZ1, HEPH, DEGS1, SLC16A4, MGAT4B, PAOX, POLR2H, SLC27A3, SLC16A3, PLCH2, PAFAH1B3, PLCD4, MSMO1, CYP2J2, DYRK1B, ACSS3, PLA2G4A, SLC16A7, DUSP15, ACO1, ST6GALNAC4, CES5A, GALNT18, ADH1B, TUT7, SLC37A4, FBP1, B4GALT5, TXNRD2, ACSF2, RPL36A, COLGALT2, SLC4A4, PTPN18, SLC25A17, DDX39A, SLC25A29, KMT5C, ROR1, DHCR24, ATP6V1G3, HSD3B7, TM7SF2, ME1, POLD4, PTPN14, ATP1B1, PTPRJ, NANS, CYBRD1, SLC26A3, NDUFV2, ACSM1, MAOA, CHD9, PRMT6, SLC25A22, FMO5, ACAA2, STARD9, ENTPD3, DPYD, EPHA3, PDE5A, ALG6, HS3ST5, SLC39A2, GLT8D2, ZDHHC23, SLC12A7, B3GNT3, PBK, ATP11B, UAP1, STARD8, SLC44A4, GCNT4, CYP4F8, HEXD, ASS1, BDH2, CYP3A5, FUT2, HSD17B4, IP6K3, SCD5, ABCG1, NME3, SLC1A3, SLC25A10, PTPN21, SULT2A1, ALDH3A2, ACP6, SLC34A2, CYP2S1, SLC25A27, EZH1, ATP6V0A4, SLC12A4, SRMS, PGM1, PADI3, HAAO, PCYT1B, DHPS, CYP4F3, ACACB, INPP5B, HSD11B1, GUSB, PXYLP1, ACSL4, FASN, MIOX, SLC38A5, MOGS, CHST11, TKFC, HLCS, SLC16A5, HMBS, UGT3A1, PTPN11, SLC6A6, B3GNT8, IMPDH1, ADH5, ENTPD6, CHST15, TMLHE, GFUS, AQP1, HMGCS1, CPNE7, AQP2, PMM1, ST6GALNAC2, PLPPR2, ATP6AP1, JAK1, ATP10D, AKR1A1, PTGES, PYGL, OPLAH, POLD2, SMYD2, XPO6, GPT2, PGAP1, ADCY5, GNG2, CDC25C, HAS2, IDUA, CYP3A7, OAT, NTAN1, TXN, HAGHL, FADS2, HS3ST4, ASNS, MGLL, ACP4, AFMID, PPP1R3B, SLC43A1, SLC20A2, CBS, GSTM5, B3GAT3, B3GALT6, SLCO3A1, AOC1, SLC18A2, ACY1, ABCC4, ABHD12, SLC26A1, PLCD3, B3GNT5, EEF2, HHAT, CHST9, EPHB3, LPCAT4, GMDS, ADCY9, ALDH3B1, TUT1, DDO, CSKMT, PDE1C, TMT1A, PDE4D, NOX1, AGPS, LPIN1, NTRK3, POFUT3, HK2, INPP5F, AADAT, PFKP, CES1, CHST6, KIT, PPAT, HS3ST3A1, CA14, CSK, SLC35B2, GALNT7, NAGS, MST1R, GPX8, GSTM4, SH3BP1, ASPA, SLC39A3, ARSJ, NOX4, CDS2, CYP27A1, PGAM1, PDE7B, GPX2, DUSP2, CYP4B1, ERBB4, MPC2, MATK, INPP1, AK1, HOGA1, CHPF, PIP5K1B, LIPG, GPX3, IMPDH2, AMACR, AK5, PEAK1, SLC27A2, GPD1L, B4GALNT1, ENO2, RRM2, ALOX15, ALDOC, PLCD1, ACSL6, MPST, AGMAT, ETNK2, POLN, PYCR3, SLC14A1, NAV2, CD38, GAL3ST4, MDH2, MTM1, SAT1, SLC13A3, GFPT2, PIP5K1C, SSH3, FER, FN3K, DPM2, GATM, CHST3, DUSP19, ADCY6, TTK, FADS1, FABP3, SMPD3, PLD1, MGAT4A, CMPK1, GLYATL1, ZDHHC15, PTEN, MGST3, PDE3B, SLC19A1, RBP1, SLC7A11, B3GNT6, INMT, SMPD2, DGKG, CHIT1, GUCY1A1, EGFR, CHDH, RHCG, NTRK2, MYBBP1A, POLB, SH3GLB1, DUOX2, SLC40A1, AGL, LRTOMT, PPM1L, EPHA2, A4GALT, ATP5MC2, GSTM3, NPR1, PGLS, TWNK, ACOX2, DUSP4, POLH, EXT1, STARD4, PTPRN2, B4GALT3, PSAT1, PNPLA7, HMGCLL1, GNAL, SLC37A1, TNK2, SLC5A3, SLC12A5, EPM2A, MOV10L1, ATP8A2, SDHD, GCNT3, ADPGK, DUSP5, B3GALT2, ST3GAL5, SLC51B, PDE2A, GPCPD1, ATP6V0B, PLD6, ALDH6A1, GSTM2, ATP11A, CDKN3, PLCL2, PAICS, SMOX, ABHD6, ATP6V1G1, DGKQ, MCAT, ACLY, LPCAT1, PDE4A, NUDT10, LCLAT1, P4HA2, B3GNT9, FES, SHMT2, PTGS2, ALDH1A3, DPYSL3, BCHE, HACD1, GALNT3, SGPP2, CSGALNACT1, FAXDC2, MTHFD2, EZH2, ENTPD5, NNT, PTP4A3, GNB2, DGKH, GALNT6, B4GALNT4, PON3, POLR1C, PIK3C2G, NSUN7, FUT3, ACER1, NME2, PRPS2, ATP11C, ALDH3A1, EYA4, CERS1, RECQL, CLCNKB, ECI2, HPD, TPO, ALDH2, UCK2, SFXN3, PPP1R3C, PLCL1, ALAD, PLA2G7, NAA10, CTSB, PNCK, PLCB1, ZDHHC2, SLC25A12, SLC25A37, FAAH, SMS, GCNT2, BDH1, PTPRU, NOP2, MAT2B, GALNT15, MAN2B1, ADA2, PLIN4, PLXNB3, GLYCTK, ATG9B, LIPE, SLC25A6, ECE2, SLC16A2, EPHA7, BCAT2, AQP3, ADCY3, SLC13A2, CBR4, SUCLA2, QTGAL, EPHA8, KATNAL1, EPHB1, ALDH1B1, COPG1, LDHB, PRDX4, ACSS1, AXL, AOC3, DPYS, GLCE, SRM, ROR2, PLCE1, GGT6, APRT, B4GALT6, NSF, ATP8A1, FOLR1, AOX1, ALDH1L2, LYPLA1, DHTKD1, ACP3, ALDH1A2, FGFR1, FMO2, EYA1, JAK2, CDO1, SLC16A12, CDC14B, ABCD2, VARS1, COX5A, NIT2, GSTP1, IDS, IDH3A, MAN1A1, MOV10, L1CAM, UGT2B7, ATP1A2, DDR2, GUCY2C, NDUFS6, NAT9, SLC25A4, MCCC2, GALM, ABCC3, ENGASE, LPCAT2, AGPAT3, SLC2A4, SLC9A1, ATP6V0E2, GNPNAT1, MIF, ERBB3, AKR1B1, MACROD1, SLC2A5, KCNJ3, ST8SIA1, GLUL, CAT, PFKFB3, MBOAT2, CHST2, DECR2

Column: mmc3.xlsx-Table_S3-ENSEMBL; mmc3.xlsx-Table_S3-SYMBOL
Caption: genes are essential for tumor growth. In this study, we determined 23 essential genes (**Table S3**)  Table S3Essential genes in PRAD specific GEM and their enriched pathways
Genes (22): CRAT, MVD, SC5D, DHCR7, HSD17B7, HMGCR, DTYMK, PGS1, CDIPT, CYP51A1, EBP, PMVK, NSDHL, MVK, IDI1, SLC22A5, CRLS1, DHCR24, FDFT1, CMPK2, LSS, GUK1
